Paper: PMC11266848
Gene lists read by software from the paper's tables and supplementary files (Rummagene). Names were converted to human gene symbols, whatever the organism studied; row order is not kept.

Column: ogs-24054.nxml-Table_1-Gene
Genes (11): MSH6, MSH2, BRCA2, PMS2, RAD51D, PALB2, RAD51C, BRIP1, MLH1, BRCA1, ATM
